Paper: PMC5645611
Gene lists read by software from the paper's tables and supplementary files (Rummagene). Names were converted to human gene symbols, whatever the organism studied; row order is not kept.

Column: WJG-23-6750.nxml--Marker
Caption: various accepted markers used to identify HCSCs, such as Hoechst 33342 dye staining, ALDH, CD**1**  Liver cancer stem cell markers in hepatocellular carcinomaCD133OV6EpCAMCD13CD24CD90CD44ALDH
Genes (5): CD44 PROM1 THY1 CD24 ANPEP
